Source: Rummagene, which extracts columns of genes from supplementary tables. Genes are given as human symbols even where the study used another organism, and not in the table's order.

Genes (24): RPL23, PSMB2, RPL14, PSMA1, HNF1B, TFRC, ATP6V1B2, RPS29, EIF3B, BCL2L1, UBC, SNRPD2, KPNB1, GRM3, ITGAV, CLNS1A, RPS15, RPL18, RPL9, RPL10A, PAX8, ANAPC1, RPS19, RPS13
Column: NIHMS1821904-supplement-2.xlsx-Sheet1-symbol

Paper: PMC9633392
